Paper: PMC12622087
Gene lists read by software from the paper's tables and supplementary files (Rummagene). Names were converted to human gene symbols, whatever the organism studied; row order is not kept.

Column: media-2.xlsx-Supplementary_Table_4-Unnamed_1
Genes (85): LSM5, DOCK11, RASA1, CD2, SIRAL2, ZMYM5, FCMR, RNF216, IP6K2, RTF2, LST1, EEF2K, TRPC4AP, SMOC2, TRIM23, ARPC2, ZNF331, WDR83OS, SAP30BP, DNM3, MCC, CAND1, NOD1, PRMT3, HNRNPA3, PPM1D, NDUFA1, ACSL4, ZMYM6, TBC1D22A, HSPA1A, ARIH2, RBM12B, RNF130, KLHL20, JPT2, ATXN3, XKR6, WASHC2C, IQGAP2, SKP1, UBXN2A, STAT1, PTGR3, LGMN, EP300, PARK7, TRRAP, MIF, CD84, PDK3, SLC3A2, TRIP11, NDUFA13, PRDX6, ZCCHC7, BTN2A2, ETV3, MACROH2A1, UBE2S, GINM1, CCT3, ARID1B, CMSS1, DIP2A, TRAPPC10, ZNF704, CEBPZOS, RAI2, SLC30A7, LSAMP, HSPA4, WBP1L, ANXA5, RNF168, SPCS1, USP3, CEBPG, COPE, CYBC1, RNF213, NEMF, ABTB2, ST8SIA1, ERP44
